Source: Rummagene, which extracts columns of genes from supplementary tables. Genes are given as human symbols even where the study used another organism, and not in the table's order.

Genes (27): ACE B2M CCN5 CD44 CD93 CDH17 CDHR5 COL6A3 CST6 DKK3 DPYD ERCC6L GAPDH GP2 JAML KRT78 LGALS3 LILRB5 MSTN OLFM2 PDIA3 PSMB4 S100A4 SIKE1 SMPDL3A SPINK5 TAGLN
Column: etm-30-01-12883.nxml-Table_II-Unnamed_2

Paper: PMC12107227
